Paper: PMC7539172
Source: Rummagene, which extracts columns of genes from supplementary tables. Genes are given as human symbols even where the study used another organism, and not in the table's order.

Column: v1.xml-TABLE_2-Gene_symbol
Genes (19): ACOT9 ARMCX4 ARMCX6 BMP15 CCDC22 CLCN4 DNAAF6 IDS LPAR4 MAGEA1 MORC4 NUP62CL P2RY10 PHKA1 PPP1R3F RBM41 SSR4 TNMD TSPAN6
